Paper: PMC7425458
Gene lists read by software from the paper's tables and supplementary files (Rummagene). Names were converted to human gene symbols, whatever the organism studied; row order is not kept.

Column: aging-12-103408-s005..xlsx-Sheet1-Unnamed_2; aging-12-103408-s004..xlsx-Sheet1-Unnamed_3
Caption: adjusting for age, sex, technical covariates, and white blood cell proportions (Figure 2A and **Supplementary Table 2**)
Genes (209): COL1A1, FNDC3B, CHLSN, STX3, SOCS3, PEX10, CDC42BPB, IFITM1, PLEKHA2, DNM3, PIM1, HIVEP3, BHLHE40, MACIR, UBXN7, SLC6A18, CBLN4, STON1-GTF2A1L, EP400, BPIFA2, GFI1, FER, PARP9, ZRANB1, LRIG1, SLC7A11, IFT172, NFE2L3, COL8A2, HCAR3, TMEM212, KIAA0232, ZDHHC11, SEZ6, CLEC16A, FBXO5, NLGN1, PRKD3, CAPZB, MAP2K3, NMS, ARL5B, CEACAM3, VPS52, SNN, SOX18, BCL3, NKTR, DTWD2, SALL3, FAT3, GALNTL6, CDYL2, EPHB6, NOVA1, POLE4, PTPRN2, RFPL3, NT5C3B, HDAC9, EPM2A, PAQR7, ZPLD1, PHGDH, FOXN1, HAS2, FCN3, ATAD3B, ZNF492, ZNF267, KANK2, CAPN8, TSHR, BCAT1, FCGR2A, NXN, BMF, PARD3B, ALPI, SYT2, OTOA, GPR171, ARMC9, PTGFRN, MXI1, ERP27, KIF25, WNT6, SGPL1, TEX29, CSF2, TSPAN8, P2RX5, SKIDA1, CYS1, TSPAN9, DUS2, SSH2, SBNO2, AZU1, TMEM150C, M1AP, MS4A6A, FBF1, ITGB2, PCCA, PSMD2, AVL9, LYRM4, CCDC93, KHDRBS1, PKN3, SERPINB3, EBF4, CYP39A1, FAM53A, ZNF777, SHC1, AHRR, FAM81A, COL4A2, RGS3, JCHAIN, KIF14, SKAP2, SYT14, TAFA2, SLC45A4, ANXA2, RRM2B, KAZN, UBAC1, RIN3, SLC25A15, CGAS, SLC15A4, GPR149, PPP1R9A, ECT2, TRPM2, TAP1, ZNF438, GSTA2, ALDH3B1, MGAT4B, OCLN, UTP14C, CYP2C18, RFX2, ATF7IP, SKIC2, FKBP5, HIF3A, PLSCR2, VPS53, ZFPM1, KRTAP5-11, PEAK1, BLTP3A, F2RL3, EDNRA, USP3, GLRX2, ELL2, NKAIN3, CUL2, NEK3, OR2A25, TRMT44, SP140L, MSRB3, ELK3, ICAM5, CCDC68, CTDNEP1, RNASE11, ADGRG3, TRPS1, ADGRL1, GCNT2, RPN1, DDR1, TM4SF1, PTEN, PLSCR1, BANP, RPS6KA2, NEIL3, AP1S3, CPNE3, SALL1, STK24, TULP4, ZNF559, CHST1, TASP1, CADPS, PPP1R13L, VPS54, PSMA1, RRAGC, INPP5A, FHIP2A, PSME3IP1, MIDEAS, XBP1, SERINC2, CALCA, ACSL3
